Source: Rummagene, which extracts columns of genes from supplementary tables. Genes are given as human symbols even where the study used another organism, and not in the table's order.

Genes (7): CTNNB1 KRT14 YAP1 ACTB CCN1 MAPK6 SNAI1
Column: fonc-15-1563969.nxml-Table_2-Gene_name

Genes (14): IL10 MMP9 CCL2 TIMP1 COL5A1 CCN2 PLAU CCN4 PTEN EGF F13A1 CTSV ITGB3 ITGB6
Column: Table1.docx-0-Up-regulated_in_shWT

Genes (14): CSF3 PTGS2 IL6 CSF2 MMP7 IL1B FGF7 MMP1 CXCL1 CXCL11 PLAT CDH1 CXCL2 TNF
Column: Table1.docx-0-Up-regulated_in_shERK3

Paper: PMC12420279
